Paper: PMC9185927 (part 2 of 2)
Gene lists read by software from the paper's tables and supplementary files (Rummagene). Names were converted to human gene symbols, whatever the organism studied; row order is not kept.

Column: 13075_2022_2828_MOESM4_ESM.xlsx-Media_proteins-Unnamed_9
Caption: (ECM) components (e.g., COMP, collagens III, V, VI, lumican), proteases (e.g., MMPs −1, −2, −**3**)  Additional file 4
Genes (18): ADAMDEC1, BLVRA, BROX, CD82, CXCL10, CXCL13, EIF4G1, GALM, GBP1, IGSF8, IPO5, ISOC1, LNPEP, PDCD1LG2, PDLIM4, ROBO1, SERPINB2, XPNPEP1

Column: 13075_2022_2828_MOESM4_ESM.xlsx-Media_proteins-Unnamed_11
Caption: (ECM) components (e.g., COMP, collagens III, V, VI, lumican), proteases (e.g., MMPs −1, −2, −**3**)  Additional file 4
Genes (17): ADAMTS5, ALDH2, BMP2, CCL5, CXCL6, CZIB, EIF4A2, ETF1, HPRT1, IL1RN, ITGB3, KYNU, MX1, PLAU, PREP, PYGB, SORD

Column: 13075_2022_2828_MOESM4_ESM.xlsx-Media_proteins-Unnamed_13
Caption: (ECM) components (e.g., COMP, collagens III, V, VI, lumican), proteases (e.g., MMPs −1, −2, −**3**)  Additional file 4
Genes (30): ADSS2, AK3, ALDH7A1, C11orf68, CD74, CHMP2A, CRISPLD2, DDX3X, GNPTAB, HLA-F, HYPK, ITGA3, LYPD3, MAT2B, MME, MMP7, MRC1, MT1E, OPTN, PPP2CB, RPL13A, RPL8, SLC16A3, TLR2, TNFRSF6B, TNIP1, TOR1AIP1, VDAC2, XPO1, YBX3

Column: 13075_2022_2828_MOESM4_ESM.xlsx-Tissue_proteins-Unnamed_1
Caption: (ECM) components (e.g., COMP, collagens III, V, VI, lumican), proteases (e.g., MMPs −1, −2, −**3**)  Additional file 4
Genes (16): ALAD, ANOS1, CACYBP, COL9A2, EPYC, FABP7, HDLBP, LOXL4, MATN4, MRPS35, P3H3, SFN, TGFB1, THBS2, TMEM263, UBA2

Column: 13075_2022_2828_MOESM4_ESM.xlsx-Tissue_proteins-Unnamed_3
Caption: (ECM) components (e.g., COMP, collagens III, V, VI, lumican), proteases (e.g., MMPs −1, −2, −**3**)  Additional file 4
Genes (18): BUB3, CD99, DNPH1, ELOC, FKBP7, HNRNPUL1, HSPB6, MAPRE1, NDUFS1, NDUFS3, OXCT1, PRKCA, SDHB, SEPTIN8, SUB1, TBCB, TKFC, TUBB2A

Column: 13075_2022_2828_MOESM4_ESM.xlsx-Tissue_proteins-Unnamed_7
Caption: (ECM) components (e.g., COMP, collagens III, V, VI, lumican), proteases (e.g., MMPs −1, −2, −**3**)  Additional file 4
Genes (15): CRKL, DCTN1, EIF4B, FKBP5, HAL, IGF2, IGFBP6, ILK, MT1E, MT1X, MT2A, NUDT4, PKP1, POF1B, REXO5

Column: 13075_2022_2828_MOESM4_ESM.xlsx-Tissue_proteins-Unnamed_15
Caption: (ECM) components (e.g., COMP, collagens III, V, VI, lumican), proteases (e.g., MMPs −1, −2, −**3**)  Additional file 4
Genes (5): CCL18, CXCL1, CXCL10, CXCL6, GNPTAB

Column: 13075_2022_2828_MOESM4_ESM.xlsx-Media_peptides-Unnamed_3
Caption: (ECM) components (e.g., COMP, collagens III, V, VI, lumican), proteases (e.g., MMPs −1, −2, −**3**)  Additional file 4
Genes (30): ACSL1, CADM1, CDH15, CDH5, CGREF1, CHRDL2, CNN2, COL10A1, COL11A2, COL12A1, COL1A1, COL1A2, COL2A1, COL5A2, CST6, EPYC, EXOC5, F2, FASN, FAT1, GSN, HDGF, HECTD3, HSPA2, MMP3, PCDHGC3, SEMA7A, SERPINI1, SPARC, SPTBN1

Column: 13075_2022_2828_MOESM4_ESM.xlsx-Media_peptides-Unnamed_7
Caption: (ECM) components (e.g., COMP, collagens III, V, VI, lumican), proteases (e.g., MMPs −1, −2, −**3**)  Additional file 4
Genes (8): CDH15, CGREF1, COL1A1, COL6A1, DCN, MFAP2, MORC3, VIM

Column: 13075_2022_2828_MOESM4_ESM.xlsx-Media_peptides-Unnamed_15
Caption: (ECM) components (e.g., COMP, collagens III, V, VI, lumican), proteases (e.g., MMPs −1, −2, −**3**)  Additional file 4
Genes (32): A2M, ALPL, ANGPTL7, B2M, C1QTNF3, CDC37, CFD, CHST3, COL1A1, COL1A2, COL3A1, FBLN5, HPR, IGFBP2, ITGBL1, LAMA2, MAN1A1, MAN2A1, MYH10, OLFML3, OMD, PPP2R3A, PROS1, SCUBE1, SDK2, SERPINA3, SNED1, SPARC, SPARCL1, TFPI, TIMP4, TNC

Column: 13075_2022_2828_MOESM4_ESM.xlsx-Media_peptides-Unnamed_23
Caption: (ECM) components (e.g., COMP, collagens III, V, VI, lumican), proteases (e.g., MMPs −1, −2, −**3**)  Additional file 4
Genes (60): A1BG, ACO1, AGRN, AHNAK, AKR1C1, ALDOC, ASS1, ATIC, ATP6V1A, BASP1, BROX, C3, CDH13, CTSS, CXCL1, DCXR, DPYD, EEF2, FH, GARS1, GLRX3, GRN, ICAM1, IGFBP7, IQGAP1, ITGB1, LAP3, LBP, MARCKS, MMP14, MMP2, MMP9, MT2A, NAMPT, NNMT, NPEPPS, PAPPA, PDCD1LG2, PDGFRA, PGD, PGM1, POLR2H, PPIF, PSME2, RPL11, SEMA4B, SERPINB2, SND1, SOD2, TAGLN2, TALDO1, TCP1, TFRC, TMEM132A, TNFAIP6, TPT1, TYMP, USP5, WNT5A, XPNPEP1

Column: 13075_2022_2828_MOESM4_ESM.xlsx-Media_peptides-Unnamed_27
Caption: (ECM) components (e.g., COMP, collagens III, V, VI, lumican), proteases (e.g., MMPs −1, −2, −**3**)  Additional file 4
Genes (139): ABI3BP, ACAN, ACLY, ACO2, ACTN1, ADAMDEC1, AGRN, AHNAK, AKR1A1, ALDOA, ANPEP, APOB, ARHGAP1, ATP1A1, ATP6V1B2, B2M, BASP1, BCAP31, C1S, C3, C4BPA, CAB39, CBR1, CCL5, CFB, CHI3L2, CLC, CLIC1, CLTC, COL2A1, COL5A2, COL7A1, CSRP1, CTSC, CTSL, CTSS, CXCL10, CXCL13, CXCL6, DLST, DNAJB9, DPP7, DSP, EEF1G, EEF2, ENG, ENO1, EPDR1, FBN1, FGG, FN1, FNDC1, FSCN1, GAPDHS, GLO1, GLRX3, GNAI2, GSTM3, GSTP1, GYG1, HARS1, HINT1, HLA-B, HLA-E, HSPA5, HSPG2, ICAM1, IGF2R, IGFBP4, IL11, IL1RN, INHBA, IQGAP1, ITGA2, ITGB1, ITIH4, LAMA5, LAMB2, LAMC1, LIF, LMCD1, LMNA, LNPEP, LRP1, MAPK1, MAT2A, MDH1, MMP13, MMP3, MMP8, MMP9, NAMPT, NCKAP1, NID2, NNMT, NRP2, PAPPA, PARVA, PDCD5, PGK1, PGM1, PGM2, PHYKPL, PKM, PLAU, PLAUR, POSTN, PSME2, PXDN, PYGL, QSOX1, RPL3, RPS20, SAR1A, SDCBP, SEMA3C, SERPINA1, SERPINB2, SERPINE2, SLC2A3, SLC60A2, SMOC1, SOD3, SPTAN1, SUCLG2, TAGLN2, TFPI2, TFRC, TGFBI, TGM2, TIMP3, TLN1, TMEM132A, TNFAIP6, TPT1, TYMP, VCAM1, VDAC1, WARS1

Column: 13075_2022_2828_MOESM4_ESM.xlsx-Media_peptides-Unnamed_31
Caption: (ECM) components (e.g., COMP, collagens III, V, VI, lumican), proteases (e.g., MMPs −1, −2, −**3**)  Additional file 4
Genes (159): AARS1, ACO1, ACO2, ACOT1, ACTN1, ADGRF3, ADH5, ADM, ADPRS, AK2, AKAP12, AKR1A1, AKR1B1, ALDH9A1, ALDOA, ALDOC, ANPEP, ANXA4, ANXA6, AOC3, APEX1, APOA1, ASL, ATIC, ATP6V1A, BPNT1, C11orf68, C1RL, CAP1, CAPZA1, CCT7, CCT8, CLTC, CNDP2, CNN2, CNN3, COL5A1, COPB2, CPM, CPPED1, CRISPLD2, CTSD, CTSS, CXCL5, CYRIB, DDB1, DSC3, DSP, DYNC1I2, EFEMP1, EIF4B, ENAH, ENO3, ERO1A, FASN, FBLN2, FERMT2, FN1, FUBP1, GAPDH, GAPDHS, GARS1, GFRA1, GLO1, GLUL, GOT1, GSTO1, HARS1, HBB, HEXB, HLA-A, HLA-B, HLA-E, HLA-F, HNRNPK, HSPA4, HSPA8, HSPD1, HSPH1, HYPK, IAH1, IMPA1, IPO5, ISG15, ISOC1, IST1, ITGA3, ITGA5, JPT2, KHSRP, LGALS1, LOX, LPP, LTA4H, MAGI1, MAN2B1, MAP4, MMP14, MPO, MT1E, MT1X, MT2A, MVP, MXRA5, NME1, NPEPPS, NRCAM, NRP1, NRP2, OSMR, PA2G4, PAICS, PAK2, PDLIM1, PEPD, PFDN2, PGLS, PICALM, PKM, PLEC, PLIN3, POSTN, PPA1, PPP1R12A, PTPN11, PYGB, REXO2, RIDA, RNPEP, ROBO1, RPL13, RPLP0, RPS21, RPSA, RTRAF, SEC23A, SEC31A, SH3PXD2B, SIAE, SLC16A3, SNX12, SRGN, SYNCRIP, TIPRL, TLR2, TNXB, TPD52L2, TWF1, UBA1, UGP2, UQCRQ, UROD, VAT1, VCL, VCP, VIM, VPS35, YBX3, ZNF623

Column: 13075_2022_2828_MOESM4_ESM.xlsx-Tissue_peptides-Unnamed_3
Caption: (ECM) components (e.g., COMP, collagens III, V, VI, lumican), proteases (e.g., MMPs −1, −2, −**3**)  Additional file 4
Genes (156): A2M, ACAA2, ACLY, ACOT13, ACTA1, ACYP2, AEBP1, AHCY, AHNAK, AIFM1, ALAD, ALDH18A1, ALDOA, APCS, ARHGAP1, ARL3, C4A, CACNA2D1, CACYBP, CAPNS1, CARHSP1, CCT5, CD55, CHAD, CHRDL2, CILP, CLU, CNDP2, COL11A1, COL11A2, COL12A1, COL14A1, COL1A2, COL2A1, COL6A1, COL9A1, COL9A2, CRISPLD1, CRTAP, CSTA, DARS1, DBH, DDAH1, DDX5, DPYSL3, EDIL3, EEF1A1, EIF4H, ENO2, ERLIN2, ETFA, FABP3, FABP7, FBL, FGFBP2, FH, FKBP10, FKBP9, FN1, FSCN1, GANAB, GBA1, GREM1, GSN, GSTM2, GSTO1, H2BC21, HADHA, HDLBP, HEXA, HEXB, HNRNPH1, HNRNPM, HNRNPU, HP1BP3, HSP90AB1, HSP90B1, HSPA9, HSPB1, HSPG2, IDH2, IDUA, LAMB2, LMNA, LOXL4, MATN3, MATN4, MMP1, MRPS35, MSN, MYH9, NANS, NAP1L1, NIT2, NPC2, NT5E, OGN, OLFML1, OXCT1, P3H1, P3H3, P4HA1, P4HB, PDHA1, PDIA3, PDIA6, PFDN2, PGAM1, PGK1, PLD3, PLOD2, POFUT2, PPIB, PPP3CA, PSMB4, PSMD11, PSMD4, RAB6B, RDX, RPL5, RPL9, RPS11, RPS3A, RTCB, SCIN, SCP2, SEC22B, SEC31A, SELENBP1, SEPTIN7, SERPINA1, SERPINH1, SFN, SFXN3, SHMT2, SMOC1, SMOC2, SOD3, SSBP1, ST13, STK26, TGFB1, THBS2, THBS3, THBS4, TKT, TLN1, TNXB, TUBA1B, TUBB2A, TUFM, UBA2, UBE2L5, VCAN, VCP, VPS13A

Column: 13075_2022_2828_MOESM4_ESM.xlsx-Tissue_peptides-Unnamed_7
Caption: (ECM) components (e.g., COMP, collagens III, V, VI, lumican), proteases (e.g., MMPs −1, −2, −**3**)  Additional file 4
Genes (130): ACADVL, ACAT1, ACO2, ACOT1, AHNAK, AIFM1, ALDH6A1, ALDH7A1, ANXA4, ARL3, ATIC, BUB3, CALR, CCT3, CD59, CD99, CISD1, CKB, CNPY2, COL12A1, COL1A1, COL2A1, COL9A3, COLGALT1, CRIP2, CRYAB, CTSZ, CYB5R1, DDX1, DNPH1, DPYSL2, DPYSL3, DUT, EIF4A2, ELAVL1, ELOC, FABP3, FAM114A1, FHL1, FKBP10, FKBP7, FKBP9, FRZB, GAA, GFUS, GLB1, GLUD1, GM2A, GMPPB, GSN, H4C1, HADH, HMGB2, HNRNPK, HNRNPM, HNRNPUL1, HP1BP3, HSD17B4, HSPA1B, HSPB1, HSPB6, IDH1, IMPDH2, KARS1, LAMP1, LRPAP1, LRRC47, LTA4H, MATN4, ME1, METAP2, MPST, MRPL17, NDRG2, NDUFS1, NDUFS3, NEBL, NENF, NME1, NSFL1C, NUCB2, NUDT5, OXCT1, P3H1, P4HB, PAPSS1, PAPSS2, PC, PEBP1, PFKM, PGLS, PHGDH, PLCD1, PLD3, PLIN3, PLOD3, PRDX4, PRKAR1A, PRKCA, PRRC1, PSMC2, PTBP1, PYGL, RAD23B, RDX, RPS15A, RPS9, RUVBL1, SCIN, SDHA, SDHB, SELENBP1, SEPTIN8, SF3B2, SH3KBP1, SND1, SPARC, SPTAN1, ST13, SUB1, SUCLG2, TBCB, TCP1, THBS1, TKFC, TPD52, TPD52L2, UAP1, UQCRB, USP5

Column: 13075_2022_2828_MOESM4_ESM.xlsx-Tissue_peptides-Unnamed_11
Caption: (ECM) components (e.g., COMP, collagens III, V, VI, lumican), proteases (e.g., MMPs −1, −2, −**3**)  Additional file 4
Genes (9): AGR2, ALDOA, COL12A1, ENO1, GPC1, GPI, GSN, LMNA, MAP4

Column: 13075_2022_2828_MOESM4_ESM.xlsx-Tissue_peptides-Unnamed_15
Caption: (ECM) components (e.g., COMP, collagens III, V, VI, lumican), proteases (e.g., MMPs −1, −2, −**3**)  Additional file 4
Genes (143): ABI3BP, ACAT1, AHNAK, AIFM1, AK1, ALDH2, ALDH6A1, ANXA1, ANXA4, ARPC4, BGN, C4A, CCN2, CCN5, CCT3, CD109, CDC34, CFD, CFH, CHADL, CKB, CLU, CMPK1, COL12A1, COL14A1, COL6A1, CRKL, CTTN, DBNL, DCN, DCTN1, DCXR, DDX3X, DLD, DPYSL2, DPYSL3, DSG1, DSP, EIF3A, EIF4B, ELAVL1, ERP29, F13A1, FAM114A1, FGA, FGG, FKBP11, FKBP5, FLG, FLG2, FLOT2, FN1, GDI2, GORASP2, GPLD1, GUSB, GYG1, HADHB, HAL, HNRNPK, HNRNPM, HP1BP3, HRNR, HSPA2, HSPB1, IDH1, IGF2, IGFBP6, IGFBP7, ILK, IMPA1, ITGAV, JUP, KRAS, LGALS7, LMNA, LORICRIN, LTA4H, LUM, MAPRE1, MAT2B, MT1E, MT1X, MT2A, NUDT4, NUDT5, OGN, OLFML3, OSTF1, OXSR1, P4HA1, PACSIN2, PAPSS2, PARK7, PCOLCE, PCOLCE2, PEPD, PGLS, PKP1, PLEC, PLOD1, POF1B, PRDX1, PRDX2, PRELP, PRG4, PSMC5, PYGL, RANBP1, REXO5, RNH1, RPA1, RPL4, RPS12, RRBP1, RTCB, SBSN, SCUBE2, SDHB, SEC31A, SELENBP1, SERPINA3, SLC25A24, SND1, SNRNP70, SOD1, SPON2, SRPX, STMN1, SUMF2, THBS1, TLN1, TNC, TNXB, TUBB2A, TXNDC12, USP28, VCL, VIM, XRCC6, YARS1, YWHAH, YWHAZ

Column: 13075_2022_2828_MOESM4_ESM.xlsx-Tissue_peptides-Unnamed_19
Caption: (ECM) components (e.g., COMP, collagens III, V, VI, lumican), proteases (e.g., MMPs −1, −2, −**3**)  Additional file 4
Genes (8): ANXA7, DSP, HNRNPR, JUP, MMP3, PRR4, PSAP, RPL26

Column: 13075_2022_2828_MOESM4_ESM.xlsx-Tissue_peptides-Unnamed_23
Caption: (ECM) components (e.g., COMP, collagens III, V, VI, lumican), proteases (e.g., MMPs −1, −2, −**3**)  Additional file 4
Genes (7): ANXA1, ARL6IP5, GLUL, MPST, PACSIN2, PDHA1, WBP2

Column: 13075_2022_2828_MOESM4_ESM.xlsx-Tissue_peptides-Unnamed_27
Caption: (ECM) components (e.g., COMP, collagens III, V, VI, lumican), proteases (e.g., MMPs −1, −2, −**3**)  Additional file 4
Genes (12): BGN, CCL20, CXCL5, CXCL6, CXCL8, EMILIN1, FN1, MMP13, MMP14, MMP2, TGM2, TYMP

Column: 13075_2022_2828_MOESM4_ESM.xlsx-Tissue_peptides-Unnamed_31
Caption: (ECM) components (e.g., COMP, collagens III, V, VI, lumican), proteases (e.g., MMPs −1, −2, −**3**)  Additional file 4
Genes (51): ACTB, AGR2, AKR1B1, ATP6V1A, BGN, C3, CDSN, CLU, COL1A1, COL3A1, COL6A1, COL6A2, COMP, COTL1, CPQ, CXCL5, DDAH1, DSG1, ENO2, FGB, FGFBP2, FLNA, FN1, GDF15, GSN, H1-4, HINT2, HSPD1, KPRP, LAP3, MARCKS, MDH1, MMP13, MMP2, MSN, NAMPT, NAP1L1, PHB1, PPIL4, PRG4, S100A9, SMOC1, SOD2, SOD3, SPP1, TIMP1, TNXB, TUBA1B, TYMP, USP17L17, YWHAQ

Column: 13075_2022_2828_MOESM4_ESM.xlsx-Tissue_peptides-Unnamed_35
Caption: (ECM) components (e.g., COMP, collagens III, V, VI, lumican), proteases (e.g., MMPs −1, −2, −**3**)  Additional file 4
Genes (37): ALDOA, ATP5F1B, CCL18, CCT3, CES1, CILP, CLTA, COL6A1, COL6A2, COMP, CTSB, CXCL1, CXCL10, CXCL6, DARS1, EEF1G, EEF2, F2, FLNC, FTL, ICAM1, KPRP, LTBP2, MMP13, MMP2, NAMPT, PHF3, PTGDS, RPL32, RPS16, S100A8, SERPINA3, SOD2, TIMP1, TUFM, TYMP, UQCRC1

Column: 13075_2022_2828_MOESM7_ESM.xlsx-Summary_media_all_peptides-Protein; 13075_2022_2828_MOESM7_ESM.xlsx-D_vs_N-Protein; 13075_2022_2828_MOESM7_ESM.xlsx-IC_vs_N-Protein; 13075_2022_2828_MOESM7_ESM.xlsx-ICD_vs_N-Protein; 13075_2022_2828_MOESM7_ESM.xlsx-ICD_vs_IC-Protein; and 1 more
Caption: Statistical results for individual peptides can be found in Supplemental Files **6**  Additional file 7
Genes (1424): A2M, AAMDC, ABI3BP, ACAA2, ACAD9, ACAN, ACLY, ACO1, ACP1, ACSL1, ACTB, ACTC1, ACTN1, ACTN4, ACTR1A, ACTR2, ACTR3, ACYP1, ADAM10, ADAM9, ADAMTS1, ADAMTS2, ADH1B, ADH5, ADIRF, ADK, ADM, ADPRS, AEBP1, AGPAT5, AGRN, AGT, AHCY, AHNAK, AHSG, AIFM1, AK1, AK2, AKAP12, AKAP13, AKR1A1, AKR1B1, AKR1C1, AKR1C3, ALAD, ALCAM, ALDH9A1, ALDOA, ALDOC, ALPL, ALYREF, AMBP, AMPD2, AMY1A, ANG, ANGPTL2, ANGPTL4, ANPEP, ANTXR1, ANXA1, ANXA11, ANXA2, ANXA4, ANXA5, ANXA6, ANXA7, AOC3, AP2A1, AP2B1, APCS, APEH, APEX1, API5, APLP2, APMAP, APOA1, APOA2, APOA4, APOC1, APOD, APOE, APOH, APOL2, APP, APPL1, ARF3, ARF4, ARHGAP1, ARHGDIA, ARHGDIB, ARID1A, ARMC5, ARPC1B, ARPC2, ARPC3, ARPC4, ARPC5, ARSA, ARSB, ASAH1, ASPH, ASS1, ATAD3B, ATAD5, ATIC, ATOX1, ATP1A1, ATP5F1A, ATP5F1B, ATP5F1D, ATP5PB, ATP5PF, ATP5PO, ATP6AP1, ATP6AP2, ATP6V1B2, ATP6V1G1, ATRN, AXL, B2M, B3GNT7, B3GNT9, B4GALT1, B4GAT1, BANF1, BASP1, BCAN, BCAP31, BCAT1, BGN, BKGD, BLMH, BLVRB, BMP1, BMP3, BOLA2, BPGM, BPNT1, BPTF, BSG, BTD, C1QA, C1QB, C1QC, C1QTNF1, C1R, C1RL, C1S, C2, C3, C4A, C4B, C4BPA, C9, CA1, CA12, CA2, CA3, CACNA2D3, CACNG6, CAD, CADM1, CALD1, CALM3, CALML3, CALR, CALU, CAMP, CAND1, CANT1, CANX, CAP1, CAPG, CAPN1, CAPN2, CAPNS1, CAPZA1, CAPZA2, CAPZB, CARS1, CAST, CAT, CAV1, CAVIN1, CBLN1, CBR1, CCDC187, CCDC80, CCL14, CCL18, CCL2, CCN1, CCN2, CCN3, CCN5, CCT2, CCT3, CCT4, CCT5, CCT6A, CCT7, CCT8, CD109, CD14, CD151, CD163, CD164, CD248, CD276, CD36, CD44, CD55, CD59, CD5L, CD63, CD81, CD9, CD99, CD99L2, CDC37, CDC42, CDC5L, CDCP1, CDH1, CDH11, CDH13, CDH15, CDH17, CDH2, CDS2, CDV3, CEP290, CES1, CFB, CFD, CFH, CFHR1, CFI, CFL1, CFL2, CHAD, CHD1L, CHD2, CHD8, CHI3L1, CHI3L2, CHID1, CHL1, CHMP4A, CHPT1, CHRDL2, CHST14, CILP, CILP2, CKAP4, CKB, CKM, CLEC11A, CLEC3A, CLEC3B, CLIC1, CLIC4, CLIC6, CLIP1, CLN5, CLSTN1, CLTA, CLTB, CLTC, CLU, CMBL, CMPK1, CMTM1, CNBP, CNDP2, CNMD, CNN1, CNN2, CNN3, CNOT12, CNPY2, CNPY3, COL10A1, COL11A1, COL11A2, COL12A1, COL14A1, COL15A1, COL16A1, COL18A1, COL1A1, COL1A2, COL22A1, COL2A1, COL3A1, COL4A1, COL4A2, COL4A3, COL5A1, COL5A2, COL5A3, COL6A1, COL6A2, COL6A3, COL7A1, COL8A1, COL9A1, COL9A2, COL9A3, COLEC12, COMP, COPA, COPB2, COPE, COPZ1, CORO1A, CORO1B, CORO1C, COTL1, COX17, COX5B, COX6B1, CP, CPB2, CPE, CPM, CPN2, CPNE1, CPOX, CPPED1, CPQ, CRIP1, CRIP2, CRK, CRKL, CROCC, CRTAC1, CRTAP, CRYAB, CS, CSF1, CSPG4, CSRP1, CSRP2, CST3, CSTB, CSTF2, CTBS, CTHRC1, CTNNAL1, CTSA, CTSB, CTSC, CTSD, CTSL, CTSS, CTSZ, CTTN, CUTA, CXCL1, CXCL12, CXCL5, CXCL6, CXCL8, CYB5A, CYB5R3, CYCS, CYFIP2, CYGB, CYP51A1, CYTL1, DAG1, DBI, DBN1, DBNL, DCD, DCN, DCTN2, DDAH2, DDB1, DDOST, DDR1, DDT, DDX39B, DEFA1, DEFB1, DKK3, DLD, DLST, DMGDH, DNAJC3, DNAJC8, DNASE2, DNPEP, DPP3, DPP7, DPT, DPYSL2, DPYSL3, DSC3, DSG1, DSP, DSTN, DUSP3, DYNC1H1, DYNC1I2, DYNC1LI2, DYNC2LI1, DYNLL1, DYNLL2, ECH1, ECI1, ECM1, ECRG4, EDIL3, EDNRA, EEA1, EEF1A1, EEF1A2, EEF1B2, EEF1D, EEF1G, EEF2, EFEMP1, EFEMP2, EFHD2, EHD2, EHD4, EIF2S1, EIF3A, EIF3B, EIF3CL, EIF3G, EIF4A1, EIF4B, EIF4G1, EIF4H, EIF5A, ELANE, ELAVL1, ELOB, EMILIN1, EML4, ENAH, ENG, ENO1, ENO2, ENO3, ENPP1, ENPP2, EPB41L2, EPDR1, EPHA2, EPHX1, EPRS1, EPS15L1, ERAP1, ERH, ERO1A, ERP29, ERP44, ESM1, EVA1B, EVPL, EWSR1, EXOC7, EXT1, EXT2, EXTL2, EZR, F13A1, F2, FABP3, FABP4, FABP5, FAF2, FAH, FAM3C, FAP, FASN, FAT1, FBLN1, FBLN2, FBLN5, FBLN7, FBN1, FBN2, FDCSP, FDPS, FDXR, FERMT2, FGA, FGB, FGFBP2, FGG, FHL1, FKBP10, FKBP1A, FKBP2, FKBP3, FKBP9, FLG, FLG2, FLNA, FLNB, FMOD, FN1, FNDC1, FOXD2, FRZB, FSCN1, FST, FSTL1, FSTL3, FTH1, FUBP1, FUCA1, FUCA2, FUS, G3BP1, G6PD, GAA, GALNS, GALNT1, GALNT2, GANAB, GAPDH, GAPDHS, GARS1, GAS1, GAS6, GBA1, GBE1, GBF1, GC, GCN1, GDI1, GDI2, GFUS, GGCT, GGH, GGT5, GIPC3, GJA1, GLA, GLDN, GLG1, GLO1, GLOD4, GLRX, GLUD1, GLUL, GLYR1, GM2A, GMFG, GMPR, GNA11, GNA12, GNAI2, GNAS, GNB1, GNB2, GNG12, GNG5, GNPDA1, GNPTG, GNS, GOLGA1, GOLM1, GOT1, GOT2, GPC1, GPC4, GPD1, GPD1L, GPI, GPNMB, GPX3, GRB2, GRN, GSN, GSR, GSS, GSTM3, GSTO1, GSTP1, GUSB, H1-0, H1-3, H2AC21, H2AZ2, H2BC12L, H2BC21, H3-3A, H3-7, H4C1, HABP2, HADHA, HAL, HAPLN1, HAPLN3, HARS1, HBA1, HBB, HBD, HDGF, HDGFL3, HDHD2, HEBP2, HECTD1, HEXA, HEXB, HFE, HIBADH, HINT1, HLA-A, HLA-B, HLA-C, HLA-DRB5, HLA-F, HMGB1, HMGB2, HMGN1, HNMT, HNRNPA0, HNRNPA1, HNRNPA2B1, HNRNPA3, HNRNPD, HNRNPDL, HNRNPH1, HNRNPK, HNRNPL, HNRNPR, HP, HPR, HPX, HRNR, HSP90AA1, HSP90AB1, HSP90B1, HSPA13, HSPA1B, HSPA2, HSPA4, HSPA5, HSPA6, HSPA8, HSPA9, HSPB1, HSPD1, HSPE1, HSPG2, HSPH1, HTRA1, HTT, HUWE1, HYOU1, IARS2, ICAM1, ICAM2, IDH1, IFI16, IFI30, IGF1, IGF2, IGF2R, IGFBP2, IGFBP3, IGFBP4, IGFBP5, IGFBP6, IGFBP7, IGLL1, IGLL5, ILF2, ILF3, IMMT, IMPA1, INHBA, INPP5F, IPO5, IQGAP1, IQGAP2, IRF2BPL, ISG15, ISLR, IST1, ITGA5, ITGAV, ITGB1, ITGBL1, ITIH1, ITIH2, ITIH4, ITIH5, ITM2B, JAM3, JCHAIN, JUP, KARS1, KCNH2, KCTD12, KHSRP, KIAA1217, KIF5C, KNG1, KPNB1, KPRP, KRAS, LAMA2, LAMA4, LAMA5, LAMB1, LAMB2, LAMC1, LAMP1, LAMP2, LANCL1, LAP3, LASP1, LBP, LCN2, LCP1, LDHA, LDHB, LDHC, LDLR, LECT2, LGALS1, LGALS3, LGALS3BP, LGMN, LIF, LIMA1, LIMS1, LIN7A, LIPA, LIPE, LMAN2, LMCD1, LMNA, LMNB1, LMNB2, LOX, LOXL1, LOXL2, LOXL3, LPL, LRG1, LRP1, LRPAP1, LRRC15, LRRC37B, LRRC7, LSM3, LSM8, LTA4H, LTBP1, LTBP2, LTBP3, LTBP4, LUM, LXN, LYPLA1, LYZ, LZIC, M6PR, MACROH2A1, MAMDC2, MAN1A1, MAN2A1, MANBA, MANF, MAP1B, MAP1LC3A, MAP4, MAPK1, MAPRE1, MARCKS, MARCKSL1, MAT2A, MATN2, MATN3, MCAM, MDH1, MDH2, MDK, ME1, MECP2, MECR, MEPE, MESD, MFAP2, MFGE8, MGAT1, MGAT2, MGP, MIA, MIF, MINPP1, MLEC, MME, MMP1, MMP10, MMP13, MMP14, MMP19, MMP2, MMP3, MMP9, MMRN2, MPZL1, MRC2, MROH1, MRPL46, MSH2, MSMP, MSN, MT1F, MT1X, MT2A, MTPN, MVP, MXRA5, MXRA7, MXRA8, MYDGF, MYH1, MYH10, MYH11, MYH3, MYH4, MYH7, MYH9, MYL11, MYL12B, MYL6, MYL6B, MYL9, MYLK, MYO1C, MYOC, NAGA, NAGK, NAGLU, NAMPT, NAT10, NBL1, NCAM1, NDNF, NDRG1, NECTIN2, NEDD8, NENF, NEO1, NES, NEU1, NHERF2, NHLRC2, NIBAN2, NID1, NID2, NIT2, NME1, NME2, NNMT, NOP2, NOTCH2, NPC2, NPEPPS, NPM1, NPNT, NPTX2, NQO2, NRCAM, NRP1, NRP2, NSFL1C, NSUN2, NT5E, NUCB1, NUCB2, NUCKS1, NUCLEOLIN, NUDC, NUDT5, NUMA1, NUP205, NUTF2, OAF, OBSCN, OFD1, OGN, OLA1, OLFML1, OLFML2B, OLFML3, OMD, ORM1, ORM2, OSMR, OTUB1, OXSR1, P3H1, P4HB, PA2G4, PABPC1, PABPN1, PAFAH1B1, PAFAH1B2, PAH, PAICS, PAIP1, PALM2AKAP2, PAM, PAPLN, PAPOLA, PAPPA, PARK7, PARVA, PCBD1, PCBP1, PCBP2, PCNA, PCOLCE, PCOLCE2, PCYOX1, PDAP1, PDCD5, PDCD6IP, PDGFRA, PDGFRB, PDIA3, PDIA4, PDIA6, PDLIM1, PDLIM4, PDLIM5, PDLIM7, PEA15, PEBP1, PEPD, PFAS, PFDN2, PFDN6, PFKL, PFN1, PGAM1, PGD, PGK1, PGK2, PGLS, PGLYRP2, PGM1, PGM2, PHF20, PHF8, PIK3IP1, PIM3, PITPNB, PKM, PLA2G15, PLA2G2A, PLAU, PLAUR, PLBD2, PLD3, PLEC, PLG, PLIN1, PLIN3, PLIN4, PLOD1, PLOD2, PLOD3, PLS3, PLTP, PLVAP, PLXDC2, PLXNA1, PLXNB2, PNP, POF1B, PON1, POSTN, PPA1, PPBP, PPIA, PPIB, PPIC, PPIF, PPP1R12A, PPP1R2, PPP2R1A, PPP3CA, PRCP, PRDX1, PRDX2, PRDX3, PRDX4, PRDX5, PRDX6, PRELP, PRG4, PRKACA, PRKAR1A, PRKCSH, PRNP, PROCR, PROS1, PRSS23, PRSS3, PSAP, PSMA1, PSMA2, PSMA3, PSMA4, PSMA5, PSMA6, PSMA7, PSMB1, PSMB10, PSMB2, PSMB4, PSMB5, PSMB6, PSMB7, PSMB8, PSMB9, PSMC2, PSMC4, PSMD7, PSMD9, PSME1, PSME2, PTBP1, PTGDS, PTGFRN, PTGR1, PTK2B, PTK7, PTMA, PTN, PTPA, PTPRG, PTPRK, PTPRS, PTX3, PURA, PVR, PXDN, PYCARD, PYCR1, PYGB, QPCT, QSOX1, RAB10, RAB11B, RAB13, RAB14, RAB1A, RAB2A, RAB7A, RAC1, RAC2, RACK1, RAD23A, RAD23B, RAI14, RALA, RAN, RANBP2, RAP1B, RAP1GAP, RARRES2, RBBP7, RBMX, RBP4, RCN1, RCN3, RDX, REEP5, RETN, REXO2, RFTN1, RHOA, RHOC, RNASE1, RNASE3, RNASE4, RNASET2, RNF213, RNH1, RNPEP, RO60, RPA1, RPL10A, RPL12, RPL13, RPL17, RPL18, RPL21, RPL23A, RPL24, RPL27A, RPL28, RPL29, RPL3, RPL4, RPL6, RPL7, RPL7A, RPLP0, RPLP2, RPS10, RPS11, RPS12, RPS14, RPS15A, RPS16, RPS18, RPS19, RPS2, RPS21, RPS25, RPS26, RPS28, RPS3, RPS3A, RPS4X, RPS6, RPS7, RPS8, RPS9, RPSA, RRAS, RRBP1, RRP1, RSU1, RTN3, RTN4, RUVBL1, S100A10, S100A11, S100A12, S100A13, S100A16, S100A4, S100A6, S100A8, S100A9, SAA1, SAA4, SAFB, SAR1A, SCARB2, SCGB2A2, SCIN, SCRG1, SDC1, SDC2, SDC4, SDCBP, SDF4, SEC23A, SEC31A, SELENBP1, SELENOP, SEMA3B, SEMA4B, SEMA7A, SEPTIN11, SEPTIN2, SEPTIN7, SEPTIN8, SEPTIN9, SERBP1, SERINC5, SERPINA1, SERPINA3, SERPINA5, SERPINA6, SERPINB1, SERPINB12, SERPINB6, SERPINC1, SERPINE1, SERPINE2, SERPINF1, SERPINF2, SERPING1, SERPINH1, SERPINI1, SF3A2, SF3B1, SFPQ, SFRP4, SGCE, SH3BGRL, SH3BGRL3, SH3PXD2B, SHROOM3, SIAE, SIGLEC16, SIL1, SIRPA, SKIC3, SKP1, SLC1A5, SLC22A2, SLC25A6, SLC29A1, SLC2A1, SLC38A10, SLC39A14, SLC3A2, SLC44A2, SLC4A1, SLC4A2, SLPI, SMOC1, SNAP23, SNCB, SND1, SNED1, SNRPA, SNRPB, SNRPD3, SNX12, SNX2, SNX30, SOD1, SOD2, SOD3, SORBS1, SORBS2, SOST, SPARC, SPARCL1, SPOCK1, SPON1, SPON2, SPP1, SPP2, SPRR3, SPTA1, SPTAN1, SPTB, SPTBN1, SPTBN4, SRGN, SRI, SRP9, SRPX, SRPX2, SRSF1, SRSF2, SSB, SSBP1, ST13, STAT1, STC1, STC2, STIP1, STMN1, STOM, STX12, STX7, SUB1, SULF1, SULF2, SUMF2, SUMO1, SUMO2, SUPT5H, SVEP1, SYNCRIP, SYNE2, SYNM, SYTL4, TACC3, TADA2B, TAGLN, TAGLN2, TALDO1, TARS1, TAX1BP3, TBC1D22A, TBCA, TBCB, TESMIN, TFG, TFPI, TFPI2, TFRC, TGFB1, TGFB2, TGFBI, TGM2, TGOLN2, THBS1, THBS2, THBS3, THBS4, TIMP1, TIMP2, TINAGL1, TIPRL, TJP1, TKT, TLN1, TLN2, TMEM119, TMEM201, TMEM63A, TMOD3, TMPO, TMSB4X, TNC, TNFAIP6, TNFRSF11B, TNFRSF12A, TNR, TNXB, TPD52L2, TPI1, TPM1, TPM2, TPM3, TPM4, TPP1, TPSAB1, TPT1, TPX2, TRAP1, TRIM46, TRIR, TSN, TSNAX, TSPAN4, TTF2, TTN, TTR, TUBA1A, TUBB2A, TUBB3, TUBB4B, TWF1, TWF2, TWSG1, TXN, TXN2, TXNDC12, TXNDC17, TXNDC5, TXNL1, TXNRD1, TYMP, U2AF2, UBA1, UBA52, UBE2D2, UBE2I, UBE2K, UBE2L3, UBE2N, UBE2O, UBE2V1, UBE2V2, UBXN1, UCHL1, UCHL3, UFC1, UFM1, UGGT1, UGP2, ULBP2, UNC5C, UQCRH, USO1, USP14, USP5, VAMP1, VAPB, VASN, VASP, VAT1, VCAM1, VCAN, VCL, VCP, VEGFA, VIM, VIT, VPS11, VPS16, VPS26A, VPS35, VTN, VWA1, VWF, WARS1, WASF2, WASHC4, WBP2, WDR1, WIF1, WNT5A, XPO1, XRCC5, XRCC6, XYLT1, YBX1, YIPF3, YWHAB, YWHAE, YWHAG, YWHAH, YWHAQ, YWHAZ, ZG16B, ZNF638, ZYX
